Paper: PMC11099322
Gene lists read by software from the paper's tables and supplementary files (Rummagene). Names were converted to human gene symbols, whatever the organism studied; row order is not kept.

Column: main.nxml-Table_1-Gene
Genes (16): ACTN4, CD2AP, COL4A3, CUBN, INF2, ITGB4, LAMA5, LAMB2, LMNA, MYH9, MYO1E, NPHS1, NPHS2, SCARB2, TRPC6, WT1
